Source: Rummagene, which extracts columns of genes from supplementary tables. Genes are given as human symbols even where the study used another organism, and not in the table's order.

Genes (77): IGF1R, BAX, NFKB1, LCA5L, CASP8, MMP14, TNFRSF1A, TJP2, IGFBP5, MAOB, ATG3, PIK3CB, TNF, WIF1, PIK3R2, GADD45A, CLDN3, MAPK14, MAPK3, CASP3, DACT2, INSIG1, MAOA, CLDN1, SOCS3, BAD, AGT, CDKN1B, FOXO3, AIFM1, IGF1, CLDN4, TJP3, CASP9, TFEB, RHOA, RHEB, IGFBP3, PCNA, PTGES, ALDH2, TGFB1, PRKACA, HSPA1A, SLC6A4, TEKT3, HSP90AA1, CLDN5, RAC1, MMP2, CXCL2, HSF1, MMP1, OCLN, BCL2, TJP1, MAPK10, AKT2, FAS, ACTL8, FASLG, EGF, CCND1, BACH2, APAF1, IDO1, ATG7, TPH1, STAT3, CLDN7, ACTB, HSPD1, ATG5, DNAJC12, STAT5A, DDC, AKT1
Column: 41598_2022_7682_MOESM1_ESM.docx-0-Gene
Caption: were harvested after 8-h incubation under TN or HS conditions. Refer to Supplemental Table **2**  Supplementary Information

Genes (72): TNF, NFKB1, PRKACA, SOCS3, IGFBP3, MAOB, MMP1, ACTL8, HSP90AA1, TNFRSF1A, STAT3, TJP2, MAPK10, RHEB, TEKT3, AKT2, CLDN4, ATG3, CLDN3, PCNA, LCA5L, DDC, IDO1, APAF1, FOXO3, MMP2, ATG7, AKT1, IGF1, HSPD1, OCLN, MAPK14, CASP3, TGFB1, AIFM1, FAS, CCND1, PTGES, TFEB, TJP3, STAT5A, SLC6A4, BAD, RHOA, INSIG1, PIK3CB, PIK3R2, RAC1, CXCL2, FASLG, BACH2, MMP14, BCL2, EGF, ATG5, BAX, TJP1, ALDH2, CLDN7, CDKN1B, IGFBP5, IGF1R, CLDN5, HSPA1A, CASP8, TPH1, MAPK3, CLDN1, DACT2, HSF1, CASP9, GADD45A
Column: 41598_2022_7682_MOESM1_ESM.docx-1-Unnamed_0
Caption: were harvested after 8-h incubation under TN or HS conditions. Refer to Supplemental Table **2**  Supplementary Information

Genes (22): RHEB, IGFBP3, BAX, TJP1, PCNA, BCL2, AKT2, ALDH2, IGF1R, AIFM1, ATG5, RHOA, CDKN1B, CCND1, MMP2, MAPK10, PRKACA, PIK3R2, MMP14, DDC, TGFB1, HSF1
Column: 41598_2022_7682_MOESM1_ESM.docx-2-Unnamed_0
Caption: were harvested after 8-h incubation under TN or HS conditions. Refer to Supplemental Table **2**  Supplementary Information

Paper: PMC8907223
